Paper: PMC7893957
Source: Rummagene, which extracts columns of genes from supplementary tables. Genes are given as human symbols even where the study used another organism, and not in the table's order.

Column: 40164_2021_209_MOESM1_ESM.docx-0-Cytokines_2
Caption: enrolled in our study and received LCAR-B38M (anti-BCMA CAR T cells) infusion from March 20**1**  Additional file 1. Additional tables
Genes (9): CCL5, CXCL9, CCL22, IL4, IL7, IL3, VEGFA, IL5, TNFSF10
